Source: Rummagene, which extracts columns of genes from supplementary tables. Genes are given as human symbols even where the study used another organism, and not in the table's order.

Genes (25): B3GAT1, IL3RA, CD27, KLRB1, TIGIT, NCR3, CD33, CD38, CD160, CD4, FAS, CCR7, KLRK1, IL7R, NCAM1, THBD, CD28, PTPRC, CD24, CXCR5, CD19, CD8A, CXCR3, CCR6, CD14
Column: ACEL-24-e14351-s001.pdf-0-Unnamed_0

Paper: PMC11709102
